Paper: PMC4287438 (part 1 of 3)
Gene lists read by software from the paper's tables and supplementary files (Rummagene). Names were converted to human gene symbols, whatever the organism studied; row order is not kept.

Column: pgen.1004885.s012.xlsx-2415_sort_HMM7TSS_-_repeat_type-symbol
Caption: TSS following p53 activation by DXR are shown in S9A–B Figs. (H3K4me3 data in **Data File S2**)  Su 2415 p53 genes, HMM7 at TSS expression, H3K4me3 FC, TE repeats 10_31_14.xlsx.(XLSX)  Click here for additional data file
Genes (2113): AAR2, AARS2, ABCA4, ABCB9, ABLIM2, ACAP3, ACBD6, ACER2, ACKR3, ACO1, ACOXL, ACSF3, ACSM6, ACTA2, ACTB, ACTBL2, ACTL7A, ACTN1, ACTR3B, ACY3, ACYP2, ADA, ADAM19, ADARB2, ADCY9, ADGRD2, ADGRG1, ADGRL2, ADGRL3, ADORA2B, ADPGK, ADRA1D, ADRA2B, ADRA2C, ADRB1, ADRB2, ADSL, AEBP2, AEN, AGFG1, AHCTF1, AHCY, AKAP6, AKAP8L, AKNA, AKNAD1, AKR1A1, AKT2, ALCAM, ALDH1A3, ALDH3A1, ALK, ALKBH3, ALOX5, AMER2, AMER3, AMOTL2, AMZ1, AMZ2, ANK1, ANK2, ANK3, ANKDD1A, ANKEF1, ANKFN1, ANKFY1, ANKH, ANKRA2, ANKRD1, ANKRD11, ANKRD18A, ANKRD2, ANKRD33B, ANKRD40, ANKRD40CL, ANKRD44, ANKRD46, ANKRD50, ANKRD52, ANKS6, ANO6, ANO9, ANXA1, ANXA10, AP3S2, AP5Z1, APBB1IP, APBB2, APC2, APCDD1, APCDD1L, APOB, APOBEC3C, APOBEC3H, APOBEC4, ARAP1, ARAP2, ARC, AREG, ARHGAP10, ARHGAP25, ARHGEF1, ARHGEF12, ARHGEF19, ARHGEF3, ARHGEF4, ARID1A, ARID1B, ARID3A, ARID5B, ARL2, ARL4A, ARL8B, ARMC2, ARNT2, ARRDC2, ARVCF, ASAP1, ASB1, ASCC1, ASCC3, ASCL4, ASTN2, ASXL3, ATF3, ATF7IP2, ATG4A, ATL1, ATL2, ATN1, ATP12A, ATP1B1, ATP2A1, ATP2A2, ATP5IF1, ATP5MF, ATP5MJ, ATP6V0A4, ATP6V1B1, ATP6V1H, ATP9A, ATXN2L, ATXN3, AURKAIP1, AUTS2, AVP, AVPR1A, AXIN2, AXL, AZIN1, B3GALT2, B3GAT2, B4GALT6, B4GALT7, BACH1, BAK1, BAX, BAZ1A, BAZ2A, BBC3, BBS2, BBS9, BCAS4, BCKDHB, BCL11A, BCL11B, BCL2, BCL2A1, BCL2L1, BCL2L14, BCL3, BCL7A, BCOR, BDH1, BDNF, BEND3, BET1, BHLHE40, BICD1, BICDL1, BIRC3, BLOC1S2, BLVRA, BMP3, BMP4, BMP7, BNC2, BNIP1, BNIP2, BNIP3, BNIP5, BOD1L1, BPNT2, BRAF, BRMS1L, BTG1, BTG3, BTG4, BTN3A2, BTNL3, BUD13, C10orf71, C11orf16, C11orf24, C11orf91, C12orf42, C14orf180, C16orf54, C16orf82, C17orf100, C17orf67, C18orf32, C19orf47, C1QTNF12, C1orf115, C1orf94, C2CD4B, C5orf15, C5orf22, C6orf58, C7orf33, C8orf34, C9orf50, C9orf72, C9orf85, CA10, CA5A, CABLES1, CACNA1D, CACNA1E, CACNG3, CALD1, CALM1, CALM2, CALML6, CALN1, CALR, CAMK2D, CAMK2G, CAMP, CAMSAP1, CAPN12, CAPN13, CAPN2, CAPN9, CAPRIN1, CARMIL1, CARNMT1, CARTPT, CASK, CBFA2T2, CBFA2T3, CBLN1, CBR4, CBS, CBX2, CBX5, CCBE1, CCDC15, CCDC158, CCDC167, CCDC170, CCDC18, CCDC185, CCDC196, CCDC34, CCDC59, CCDC60, CCDC85A, CCDC88A, CCDC88C, CCDC90B, CCDC97, CCKAR, CCL1, CCL27, CCM2, CCN6, CCND1, CCNG1, CCNG2, CCNK, CCNL1, CCP110, CCR7, CCSER2, CCT4, CD180, CD2, CD274, CD300LG, CD38, CD46, CD5, CD58, CD70, CD83, CD86, CD9, CD96, CDAN1, CDC14C, CDC16, CDC42, CDC42EP3, CDC5L, CDC7, CDH3, CDH8, CDH9, CDK1, CDK17, CDK2AP1, CDKAL1, CDKN1A, CDYL, CEACAM21, CEL, CELF2, CEP120, CEP164, CEP250, CEP57L1, CEP68, CERS4, CERS6, CFAP144, CFAP20DC, CFL1, CFTR, CGB7, CHAC2, CHAMP1, CHAT, CHD6, CHD9, CHI3L2, CHIT1, CHL1, CHMP6, CHRNA3, CHRNA6, CHST14, CHST15, CHST2, CHST6, CIC, CIMAP3, CITED2, CITED4, CKM, CLBA1, CLDN1, CLDN10, CLDN14, CLDN23, CLEC16A, CLEC18B, CLEC3A, CLIC6, CLIP2, CLMN, CLP1, CLRN3, CLTC, CMAS, CMBL, CMIP, CMTM7, CMTR1, CNFN, CNOT2, CNTN1, CNTN2, CNTN5, COA1, COG2, COIL, COL13A1, COL4A1, COL9A2, COL9A3, COMMD1, COMMD10, COMMD2, COPS7B, CORO6, CPAP, CPEB2, CPEB4, CPLX2, CPPED1, CPSF1, CPSF4, CPSF4L, CRCP, CREG1, CRMP1, CROCC, CSF1, CSF1R, CSF2, CSK, CSMD1, CSNK1E, CSPG4, CST7, CTBS, CTNNB1, CTNND1, CTNND2, CTTNBP2NL, CUL1, CUL9, CUX2, CXCL12, CXCL13, CXCR2, CXCR4, CYB561A3, CYFIP2, CYLD, CYP11A1, CYP1B1, CYP26A1, CYP26B1, CYP3A4, CYP3A7, CYP4F2, CYP4F3, CYREN, CYRIA, CYTH4, CYTL1, CYYR1, DAB1, DACH1, DACT1, DAD1, DAPK1, DAPL1, DCAF17, DCAF5, DCAKD, DCC, DCLRE1B, DCN, DCP1A, DCP1B, DCPS, DCT, DCTN5, DCXR, DDB2, DDHD2, DDIT4, DDO, DDR1, DDX1, DDX51, DDX55, DDX59, DEDD2, DEGS2, DENND1A, DENND2D, DEPDC1, DEPP1, DERA, DESI2, DGAT1, DGCR6L, DGKG, DGKZ, DHRS2, DHRS3, DHRS7, DHX35, DIAPH1, DIPK2A, DISP1, DISP3, DLEU7, DLG1, DLG2, DLG5, DLGAP1, DLGAP5, DMAP1, DMD, DMRT3, DMTN, DNAJB2, DNAJB6, DNAJC11, DNAJC25, DNAJC5G, DNMT3B, DPEP1, DPEP2, DPH7, DPY19L4, DRAM1, DRAP1, DRC11, DRD1, DRG2, DSE, DST, DSTYK, DTHD1, DTWD1, DUS1L, DUS2, DUSP11, DYNC1H1, DYRK1A, E2F7, EBI3, ECE1, ECI2, EDA2R, EDAR, EDC4, EDDM3A, EDEM3, EDN1, EDN2, EEA1, EED, EEF2KMT, EEIG1, EFCAB10, EFNA1, EFNA5, EGFL7, EGFLAM, EGR3, EHF, EIF1B, EIF2AK4, EIF2B1, EIF2B3, EIF2D, EIF3H, EIF4E2, EIF5B, ELAC1, ELF3, ELFN1, ELFN2, ELMO1, EMILIN3, EN2, ENC1, ENGASE, ENPP6, EP300, EPAS1, EPB42, EPC1, EPHA2, EPHB3, EPHB4, EPM2AIP1, EPPK1, EPS8, EPS8L2, EQTN, ERCC4, ERH, ERMP1, ESPNL, ESR1, ESRP1, ESRRB, ESYT2, ETNK1, ETS2, ETV3, ETV5, ETV6, ETV7, EVC, EVL, EXD3, EXOC2, EXTL3, EZH2, FABP5, FABP6, FADS1, FAF1, FAH, FAM110A, FAM110B, FAM114A2, FAM133A, FAM135B, FAM13C, FAM151B, FAM162A, FAM169A, FAM170A, FAM174B, FAM20A, FAM20B, FAM3A, FAM3C, FANCI, FAR1, FARP2, FARS2, FAT2, FBLN1, FBLN2, FBXL15, FBXO22, FBXO34, FBXO8, FBXW7, FCAMR, FCER2, FCHO2, FCHSD2, FCMR, FCN1, FDXR, FER1L6, FERD3L, FERMT1, FFAR1, FGD3, FGF13, FGF2, FGF9, FGFR2, FGFR3, FGR, FHL2, FIGN, FIGNL1, FLI1, FLNA, FLOT1, FMN1, FMOD, FMR1NB, FNDC1, FNTB, FOSL1, FOXB1, FOXC1, FOXJ1, FOXK2, FRA10AC1, FREM2, FRMD8, FRMPD2, FRY, FSCN1, FSHB, FSIP2, FST, FTH1, FUCA1, FUT9, FXYD2, FZD8, GAA, GAB1, GAB2, GADD45A, GADD45B, GADD45G, GADL1, GALNT11, GALNT17, GALNT18, GALNT7, GAREM2, GARIN2, GARNL3, GAS6, GAS7, GASK1B, GATD3, GBE1, GCC2, GCLC, GCNT3, GCSAM, GCSH, GDF15, GDNF, GDPD5, GGACT, GHITM, GHRHR, GIGYF1, GIMAP6, GIT1, GJB6, GJD2, GJD3, GLI2, GLI3, GLIS2, GLOD4, GLRA1, GLS2, GML, GMPR, GNA11, GNA15, GNAI1, GNAI2, GNAQ, GNAT3, GNB1L, GNE, GNG2, GNS, GOLGA1, GOLGB1, GOLIM4, GORASP2, GOT2, GPBP1, GPC1, GPC3, GPCPD1, GPD2, GPR12, GPR132, GPR150, GPR26, GPR39, GPR87, GPX1, GPX7, GRB10, GRHL3, GRIA1, GRIN1, GRN, GRP, GRPEL2, GRSF1, GSG1L, GSK3B, GSN, GSPT1, GTF2B, GTF2I, GTF3C3, GUCA2B, H1-1, H2BC11, H4C13, H4C16, H4C2, H4C3, HAAO, HAO2, HCRTR1, HDAC11, HDAC9, HDDC3, HDGFL1, HERC5, HERPUD1, HES1, HES2, HGF, HGFAC, HHAT, HHATL, HHIPL2, HIC1, HIKESHI, HIPK2, HIVEP1, HIVEP3, HLA-B, HLA-DOB, HLF, HMCN1, HMGA2, HNRNPA3, HNRNPUL1, HOMER3, HPSE2, HRAS, HROB, HS1BP3, HS3ST1, HS3ST4, HS6ST2, HSD17B3, HSDL2, HSP90AB1, HSPA4L, HSPB3, HSPG2, HTR2C, HTR5A, HTRA1, HYOU1, ICA1, ICAM4, ICE1, ICOS, ID2, ID3, ID4, IER3, IER5, IFNG, IFNGR2, IFT27, IFT38, IGBP1, IGF1, IGFL3, IGHMBP2, IKBIP, IKBKE, IL10RA, IL12RB1, IL1A, IL1B, IL20RB, IL21R, IL23R, IL33, IL6, IL6R, IL7, INKA2, INO80, INO80D, INPP1, INPP5B, INTS1, INTS12, INTS15, INTS5, IP6K3, IRAG2, IRAK1BP1, IRAK2, IRF2BPL, IRF5, ISM1, ISX, ITFG1, ITGAM, ITGB6, ITLN2, ITM2A, ITM2C, ITPKB, ITPKC, ITPR2, ITPRID1, ITSN2, JADE1, JADE3, JAG1, JARID2, JMJD4, JRK, JUNB, KALRN, KAT2B, KAT6A, KAZN, KBTBD6, KCMF1, KCNC2, KCNC4, KCND2, KCNE4, KCNH2, KCNIP2, KCNJ11, KCNJ12, KCNK18, KCNK2, KCNK9, KCNMA1, KCNN3, KCNN4, KCTD1, KCTD12, KCTD16, KCTD20, KDM1A, KDM4C, KDM6A, KDM8, KDR, KIAA0825, KIAA1671, KIF26A, KIF26B, KIF2A, KIF5C, KITLG, KLF12, KLF13, KLF3, KLF4, KLHDC4, KLHDC7A, KLHL12, KLHL18, KLHL29, KLHL30, KLHL38, KLLN, KMT2A, KMT5B, KPNA1, KRABD3, KREMEN1, KRT17, KRT80, KRT83, KRTAP10-6, KRTAP10-7, KSR1, KYNU, LALBA, LAMC2, LAMC3, LAMP1, LAMTOR2, LARS2, LBX1, LCA5, LCE1B, LCE1E, LCE5A, LCN15, LCOR, LCT, LDB1, LDHD, LDLRAD4, LFNG, LGALS7, LGI1, LGR6, LHFPL2, LHPP, LIF, LIMD2, LIMK2, LIMS1, LIPA, LITAF, LLPH, LMNA, LNPEP, LONP2, LOXHD1, LPCAT3, LRATD2, LRFN2, LRIG3, LRP12, LRP2, LRP5, LRP8, LRRC18, LRRC28, LRRC37A3, LRRC59, LRRFIP2, LRRN1, LRRN3, LRRTM1, LRTM2, LSMEM1, LSP1, LUC7L2, LY6H, LYPD1, LYPLA1, LYRM1, LYST, LZTS1, M6PR, MACC1, MACF1, MACROD2, MAD1L1, MAF, MAGEB6, MANBA, MANEA, MAP10, MAP2K3, MAP2K6, MAP3K10, MAP3K20, MAP3K5, MAP3K7, MAP4K4, MAPK10, MAPK12, MAPK1IP1L, MAPK6, MAPK8, MAPK8IP3, MAPKBP1, MARCKS, MARVELD1, MAT2B, MATCAP2, MBD6, MBL2, MBOAT1, MBP, MBTPS2, MCAT, MCHR1, MCHR2, MCM4, MCM5, MCOLN2, MCPH1, MDFI, MDM2, MDM4, ME3, MED13, MED23, MED4, MED9, MEGF6, METRNL, METTL15, METTL21C, METTL22, METTL27, METTL5, MEX3B, MFAP3L, MFSD11, MFSD2A, MFSD6, MFSD6L, MGAT1, MGAT3, MGST2, MGST3, MICAL2, MICALL1, MICALL2, MICB, MID1, MIER1, MIER2, MINK1, MIS18BP1, MIXL1, MKLN1, MKNK2, MKRN2, MKRN3, MLEC, MLH1, MLLT3, MMP14, MMUT, MNAT1, MOB3A, MOV10, MOV10L1, MOXD1, MPEG1, MPHOSPH10, MPND, MPRIP, MR1, MRC2, MROH2B, MRPL1, MRPL27, MRPL39, MRPL4, MRPL44, MRPL51, MRPL58, MRPS10, MRPS15, MRPS23, MRTFA, MS4A13, MSANTD1, MSGN1, MSH6, MSI2, MSX2, MTA2, MTAP, MTCL2, MTERF4, MTF2, MTHFD1L, MTPAP, MTURN, MTX2, MTX3, MUC12, MUC15, MUC2, MUC6, MX1, MYBL1, MYC, MYH10, MYH13, MYL12B, MYL5, MYLK, MYNN, MYO16, MYO3B, MYO5C, MYT1, N4BP1, N4BP2L1, NAALADL2, NAB2, NACC2, NANOS1, NAPA, NAPG, NARS1, NAV1, NAV3, NBPF1, NBPF3, NCALD, NCAM1, NCBP3, NCF4, NCK2, NCOA2, NCOA3, NCOR2, NCR3LG1, NDST4, NDUFAF1, NDUFAF5, NDUFS7, NDUFV2, NECAP2, NECTIN1, NECTIN3, NEDD4L, NEFH, NEGR1, NEK8, NELFB, NEO1, NEURL1B, NFAM1, NFATC2, NFE2L2, NFIB, NFKB2, NFKBIA, NFX1, NGF, NHLH2, NHLRC1, NHLRC3, NHS, NIN, NIPA2, NKAIN1, NKAIN4, NKPD1, NKX2-2, NKX6-2, NLGN1, NLRC3, NME1-NME2, NMNAT3, NMUR2, NOC4L, NOL9, NOPCHAP1, NOS2, NOTCH1, NPL, NPNT, NR1H3, NR2F6, NR3C1, NR5A2, NRG3, NRN1, NRP1, NRP2, NRXN1, NRXN3, NSFL1C, NSG2, NSMCE2, NSMCE3, NSRP1, NT5M, NTM, NTN3, NTPCR, NTRK3, NTSR2, NUAK1, NUCKS1, NUDT15, NUDT16L1, NUDT4, NUF2, NUP214, NUP54, NUPR1, NUS1, NXNL1, NXNL2, NYAP1, NYAP2, OC90, ODC1, OGFOD3, OPRM1, OR1N2, OR4C6, OR52K2, OR5K1, OR9A4, OR9K2, ORAI3, ORMDL3, OSBPL3, OSBPL8, OSBPL9, OSR1, OTP, OTUD7B, OTULIN, OXNAD1, P2RY2, P2RY6, P3H2, PABIR2, PACS1, PACS2, PADI4, PAFAH1B1, PAFAH2, PAK4, PAK6, PARD3B, PARK7, PARM1, PARP1, PARP14, PASD1, PAX5, PAX9, PC, PCARE, PCDH10, PCDH7, PCDHGC5, PCID2, PCMTD1, PCNA, PCNP, PCNX1, PCNX2, PCSK2, PDCD1LG2, PDCD6IP, PDE4B, PDE4C, PDE4D, PDGFC, PDLIM1, PDP2, PDXK, PEA15, PER2, PERP, PEX3, PEX5L, PFKL, PGAM2, PGF, PGPEP1L, PGS1, PHACTR4, PHF12, PHF14, PHF2, PHF20, PHLDA1, PHLDA3, PHOSPHO1, PHPT1, PIAS2, PID1, PIDD1, PIGL, PIK3AP1, PIK3CD, PIK3IP1, PIK3R1, PIKFYVE, PINX1, PIP5K1B, PITX2, PJA2, PKM, PLA2G2F, PLA2G4A, PLAAT4, PLAC8, PLAGL2, PLBD1, PLCG2, PLCL1, PLD6, PLEK, PLEKHF1, PLEKHG1, PLEKHG3, PLEKHG7, PLET1, PLK2, PLK3, PLLP, PLN, PLPP3, PLPP4, PLSCR5, PLXNA1, PLXNA2, PLXNA4, PLXNB1, PLXNB2, PMAIP1, PNKD, PNN, PODXL, POLH, POLL, PON3, POPDC2, POR, POU2AF1, POU2AF2, POU2F2, POU5F1B, PPA2, PPARGC1B, PPCDC, PPDPFL, PPL, PPM1D, PPP1R26, PPP1R2C, PPP1R3E, PPP2R3A, PRAC1, PRAG1, PRAM1, PRDM2, PRDX1, PRDX5, PRELID2, PREP, PRIM2, PRKAB1, PRKAB2, PRKAG2, PRKCB, PRKCD, PRKCSH, PRKD2, PRMT3, PRMT7, PRMT8, PRMT9, PRNP, PRODH, PROM1, PRPF18, PRPF40A, PRPH, PRR22, PRR5, PRSS12, PRSS55, PSAP, PSAT1, PSD2, PSKH1, PSMA6, PSMD7, PSMD9, PSMF1, PTBP3, PTCD1, PTEN, PTER, PTGFRN, PTGIS, PTGR3, PTGS2, PTH2R, PTK2B, PTK7, PTMA, PTMS, PTP4A1, PTPN12, PTPN14, PTPN18, PTPRD, PTPRE, PTPRF, PTPRM, PTPRS, PTPRU, PTTG2, PUDP, PUM1, PURB, PURG, PXK, QKI, QRFP, QSOX2, QTMAN, R3HCC1, RAB10, RAB38, RAB3GAP2, RABGGTA, RAD51B, RAD51C, RAF1, RAI1, RALBP1, RALGAPA2, RALGDS, RAMP3, RANBP10, RANBP3L, RANBP6, RAP1GAP2, RAP2B, RAPGEF1, RAPGEFL1, RARB, RASA1, RASAL2, RASGRF1, RASL11A, RBBP5, RBM14, RBM18, RBM19, RBM43, RCAN1, RCBTB2, RCC2, RCCD1, RCN1, RCSD1, RDX, RECK, REEP4, RERE, RFC3, RFLNA, RFX3, RFX7, RFXANK, RGMA, RGS12, RGS18, RGS2, RGS20, RGS6, RHEX, RHOBTB2, RHOC, RHOD, RHOF, RHOH, RHOT2, RILPL1, RIN1, RIOK3, RIPOR1, RIPOR2, RMC1, RNASE1, RND3, RNF111, RNF144B, RNF187, RNF19B, RNF6, RNF7, RNF8, RNLS, ROR2, RORA, RP1, RPAP3, RPL12, RPL18, RPL37A, RPL38, RPL5, RPLP2, RPS13, RPS19, RPS19BP1, RPS20, RPS27L, RPS3A, RPS6KA1, RPS6KB2, RPS7, RPTN, RPTOR, RPUSD4, RRAD, RRAGA, RRM1, RRM2B, RRP1, RRP12, RSRC1, RTEL1, RTL5, RTN4IP1, RTP1, RTP5, RTTN, RUNX1, RUNX3, RUSF1, RUVBL1, RXRA, RYBP, S100A6, S1PR1, S1PR4, SAC3D1, SACK1A, SACK1F, SACS, SALL4, SAMD4A, SAR1B, SARDH, SATB1, SATB2, SAXO6, SBF1, SBF2, SBSPON, SCAF11, SCAMP1, SCAND1, SCARA3, SCHIP1, SCIN, SCMH1, SCN4B, SCP2D1, SDC1, SDHAF3, SDK2, SEC11C, SELENON, SELPLG, SEMA3E, SEMA4B, SEMA4D, SEMA6A, SENP6, SERPINB11, SERPINE1, SERTAD1, SERTAD2, SESN1, SESN2, SESN3, SETMAR, SF3A3, SFSWAP, SFT2D1, SFXN2, SFXN5, SGCD, SGK1, SGMS1, SGPP1, SH2D4B, SH3BP2, SH3GL2, SH3TC1, SHC3, SHCBP1L, SHH, SHISA3, SIGLEC14, SIKE1, SIL1, SIPA1L1, SIPA1L3, SIRPA, SKA3, SKAP2, SKI, SLC10A2, SLC12A4, SLC12A7, SLC16A1, SLC16A10, SLC16A7, SLC17A9, SLC19A1, SLC20A1, SLC20A2, SLC24A5, SLC25A13, SLC25A40, SLC25A45, SLC25A47, SLC25A51, SLC27A5, SLC28A1, SLC28A3, SLC2A12, SLC2A13, SLC2A2, SLC33A1, SLC34A2, SLC35A3, SLC35F5, SLC39A13, SLC40A1, SLC44A3, SLC44A5, SLC46A1, SLC4A3, SLC5A1, SLC60A1, SLC6A3, SLC6A6, SLC7A5, SLC7A6, SLC8A3, SLC9A1, SLC9A8, SLC9A9, SLITRK1, SLITRK6, SLTM, SMAD3, SMAD5, SMARCA2, SMCO1, SMG7, SMG8, SMIM14, SMNDC1, SMPD3, SMUG1, SNAPC4, SNCA, SNRPD1, SNX19, SNX2, SNX22, SNX7, SOCS1, SOCS4, SOD1, SOFU1, SORCS1, SORCS2, SORCS3, SORL1, SOWAHB, SOX14, SOX2, SP110, SPACA1, SPARC, SPATA12, SPATA18, SPATA31C2, SPATA31D1, SPECC1, SPEN, SPIN4, SPMIP10, SPMIP3, SPMIP9, SPNS3, SPOCK1, SPR, SPRED2, SPTSSA, SRA1, SRC, SRGAP2B, SRGN, SRRD, SRSF1, SRSF5, SRSF8, SSBP2, SSH1, SSR1, SSU72, ST6GAL1, ST6GALNAC2, ST6GALNAC5, STARD4, STAT1, STAT6, STC2, STEAP3, STIM2, STING1, STK10, STK17A, STOML3, STRA8, STRN, STX16, STXBP5, SUGCT, SULF2, SULT1C4, SUN5, SURF6, SUSD1, SYF2, SYK, SYNE2, SYNGR3, SYNJ2, SYNRG, SYPL1, SYT1, SYT8, SYTL1, SYTL2, SZRD1, TAB2, TAB3, TAC3, TACO1, TAF1B, TAFA2, TANC2, TANGO6, TANK, TAOK1, TARS3, TAS1R1, TATDN3, TBC1D19, TBC1D2, TBC1D22A, TBC1D4, TBC1D8, TBCA, TBCE, TBK1, TBL1XR1, TBL3, TBX18, TBX2, TBX5, TCAIM, TCF23, TCF3, TCF4, TCF7, TCF7L2, TDRD6, TDRD7, TEFM, TENM4, TENT4A, TENT5A, TERB2, TERF2IP, TEX10, TEX13B, TEX14, TEX261, TEX44, TEX9, TFEB, TFEC, TGFA, TGFB2, TGFBI, TGFBR2, TGFBRAP1, TGS1, THBS2, THEM6, THEMIS2, THNSL1, THNSL2, THRB, THSD7B, TIAL1, TIFA, TIFAB, TIGAR, TIMM21, TIPE1, TIPIN, TKT, TLE4, TLK1, TLL2, TLR3, TLR4, TM7SF3, TMA16, TMBIM1, TMC3, TMC7, TMCC3, TMED10, TMED2, TMEM109, TMEM121, TMEM131, TMEM131L, TMEM132A, TMEM154, TMEM163, TMEM167B, TMEM168, TMEM170A, TMEM174, TMEM182, TMEM185B, TMEM217, TMEM222, TMEM229A, TMEM229B, TMEM237, TMEM250, TMEM260, TMEM266, TMEM270, TMEM38B, TMEM41A, TMEM45A, TMEM45B, TMEM47, TMEM69, TMOD3, TMSB10, TMT1A, TMTC4, TNFAIP3, TNFAIP8, TNFRSF10A, TNFRSF10B, TNFRSF10C, TNFRSF10D, TNFRSF14, TNFRSF17, TNFRSF1A, TNFRSF1B, TNFRSF8, TNFSF10, TNFSF14, TNFSF4, TNFSF8, TNIP2, TNIP3, TNNI1, TNS3, TOB1, TONSL, TOP1, TOP3B, TOR1AIP1, TOX2, TP53I3, TP53INP1, TP73, TPCN2, TPD52, TPK1, TPO, TRAF3, TRAF4, TRAK1, TRAPPC3, TRDMT1, TREML2, TREX2, TRIAP1, TRIM22, TRIM24, TRIM33, TRIM36, TRIM38, TRIM55, TRIM67, TRIM71, TRIM9, TRIOBP, TRIP11, TRIP4, TRIQK, TRPC7, TRPM1, TRPV2, TRRAP, TSC22D2, TSEN15, TSGA10, TSKU, TSLIG3B, TSLIG3C, TSN, TSPAN14, TSPAN9, TTC28, TUBA1B, TUBB6, TVP23A, TWSG1, TXN2, TXNL1, U2SURP, UBALD1, UBAP2, UBC, UBE2F, UBE2G2, UBE4B, UBIAD1, UBP1, UBR3, UBTD2, UCHL3, UGT2B7, UNC13A, UNC45B, UNC5B, UNCX, UNK, UNKL, UQCC6, UQCRHL, USP3, USP30, USP31, USP4, USP49, USP9X, USPL1, UST, UTRN, VAC14, VAMP3, VAMP4, VANGL2, VASH1, VCF1, VCX, VEGFA, VEZF1, VIM, VIT, VOPP1, VPS13A, VPS13D, VPS36, VPS52, VPS8, VWA8, VWC2, VWCE, WASF1, WASF2, WBP4, WDFY2, WDR1, WDR20, WDR36, WDR4, WDR43, WDSUB1, WEE1, WFIKKN2, WFS1, WNK1, WNT10A, WNT3, WNT7A, WSB1, WSCD1, WTAP, WWOX, XKR4, XPC, XPNPEP1, XRN1, XXYLT1, YBX3, YJU2B, YKT6, YTHDC2, ZBED11, ZBTB10, ZBTB20, ZBTB25, ZBTB5, ZBTB7A, ZBTB7C, ZBTB8B, ZC3H12C, ZC3H12D, ZC3H6, ZC3H7A, ZC3HAV1, ZCCHC2, ZCCHC3, ZCWPW2, ZDHHC1, ZDHHC11, ZFHX3, ZFP36L1, ZFP64, ZKSCAN2, ZMAT3, ZMIZ1, ZMIZ2, ZMYND8, ZNF143, ZNF165, ZNF2, ZNF25, ZNF251, ZNF276, ZNF280D, ZNF319, ZNF337, ZNF33A, ZNF341, ZNF365, ZNF366, ZNF37A, ZNF398, ZNF423, ZNF440, ZNF487, ZNF488, ZNF517, ZNF518B, ZNF521, ZNF524, ZNF532, ZNF554, ZNF557, ZNF561, ZNF581, ZNF596, ZNF608, ZNF644, ZNF664, ZNF706, ZNF746, ZNF76, ZNF770, ZNF777, ZNF804A, ZNF81, ZNF837, ZNF839, ZNHIT3, ZNRF3, ZPLD1, ZSCAN10
